Paper: PMC3234509
Source: Rummagene, which extracts columns of genes from supplementary tables. Genes are given as human symbols even where the study used another organism, and not in the table's order.

Column: ejhg2011141a.nxml--Gene; ejhg2011141a.pdf-2-Unnamed_0
Caption: COL1A1/2 genes.4, 5 With the discovery of rare recessive genetic causes of OI (see **Table 1**)  Genes in which sequence variants cause OICOL1A1COL1A2CRTAPFKBP10LEPRE1PLOD2PPIBSERPINF1SERPINH1SP7
Genes (10): COL1A1 COL1A2 CRTAP FKBP10 P3H1 PLOD2 PPIB SERPINF1 SERPINH1 SP7
